Paper: PMC10707847
Source: Rummagene, which extracts columns of genes from supplementary tables. Genes are given as human symbols even where the study used another organism, and not in the table's order.

Column: molecules-28-07783.nxml--UGTs
Caption: I and II (7-MeOPG II) were eluted at 25.7 min and 27.0 min, respectively. **Table 2**  The activity of 9 human UGTs toward racemic 5- or 7-methoxypropranololUGT1A1UGT1A3UGT1A6UGT1A7UGT1A8UGT1A9UGT1A10UGT2A1UGT2A2
Genes (9): UGT1A1, UGT1A10, UGT1A3, UGT1A6, UGT1A7, UGT1A8, UGT1A9, UGT2A1, UGT2A2
